Source: Rummagene, which extracts columns of genes from supplementary tables. Genes are given as human symbols even where the study used another organism, and not in the table's order.

Genes (14): CCR7, CD14, CD19, CD28, CD4, CD40LG, CD69, CD8A, FAS, IL13, IL17A, IL2, TNF, TNFRSF9
Column: JEM_20211381_TableS3.xlsx-Sheet1-Marker
Caption: were quantified by FCM using activation markers (CD137 and CD154) and intracellular cytokine staining (**Table S3**)  shows the FCM panel, T cell restimulation  Click here for additional data file

Genes (365): ACSL1, ACTB, ACTG1, ADAMTS2, ADD3, AGFG1, AHNAK, AKR1B1, ALDH1A1, ALDH2, ALOX5AP, ANKRD28, ANPEP, AP1S2, ARHGDIB, ARL4A, ARMH1, ARPC4, ASAH1, ASGR2, ATP2B1, ATP6V0C, ATP6V0D1, ATP6V0E1, BCL2A1, BLOC1S1, BNIP3L, BTF3, C1orf162, C3AR1, CALM2, CAMK1, CANX, CAST, CCND3, CCNI, CCNL1, CCR2, CD163, CD300E, CD36, CD37, CD4, CD44, CD48, CD52, CD53, CD63, CD68, CD74, CD82, CDC42EP3, CDKN2D, CEBPD, CES1, CFD, CFL1, CFLAR, CHCHD10, CHCHD7, CIRBP, CLEC12A, CLEC4A, CLU, CMTM3, CNBP, CNIH4, CNPY3, COTL1, COX8A, CPPED1, CPVL, CR1, CRTAP, CSF1R, CST3, CTSA, CTSB, CTSD, CTSH, CTSS, CXCL8, CYBA, CYBB, CYP1B1, DBI, DDIT4, DPEP2, DRC8, DYSF, EEF1A1, EEF1B2, EEF2, EIF1, EIF3E, EIF3H, EIF3L, EIF4EBP1, ENO1, ERAP2, EREG, ERP29, FABP5, FCGR1A, FCN1, FERMT3, FES, FGL2, FKBP5, FLOT1, FOLR3, FOSB, FPR1, FTH1, FXYD5, G6PD, GABARAP, GCA, GLUL, GNLY, GRN, GSN, GSTP1, GTF2H5, H1-10, H1-2, H2AJ, HACD4, HK3, HLA-DMA, HLA-DMB, HLA-DPA1, HLA-DPB1, HLA-DQA1, HLA-DQA2, HLA-DQB1, HLA-DRA, HLA-DRB1, HLA-DRB5, HLX, HMGB2, HP, HSD17B11, HSP90AB1, HSPA8, HSPB1, ID1, IER2, IER5, IFI30, IFITM1, IFITM2, IFNGR2, IGFBP7, IL10RA, IL1B, IL1R2, IL32, IRS2, ITGA4, ITGAM, ITGB2, ITM2B, JAK3, JAML, JDP2, JUNB, JUND, KIAA0930, KLF6, LAIR1, LDHA, LDLR, LGALS1, LGALS2, LILRA5, LMNB1, LSP1, LST1, LTA4H, LTB4R, LY6E, MAFB, MAPK14, MARCKS, MCEMP1, MEF2C, METTL9, MGST1, MNDA, MPEG1, MRPL51, MS4A4A, MSRB1, MT-ATP8, MT-ND3, MT-ND4L, MT-ND6, MT1F, MT2A, MTARC1, MXD1, MYL12A, MYL6, NAA38, NAAA, NACA, NACC2, NAIP, NAMPT, NAP1L1, NBEAL2, NDUFB3, NDUFB7, NDUFB9, NFE2, NFKBIZ, NHERF1, NINJ1, NKG7, NLRC5, NOP10, NOTCH2, NPC2, NPM1, NRROS, OAZ2, OXA1L, PADI4, PCBP2, PEA15, PER1, PFDN5, PGD, PGLS, PHC2, PID1, PIM1, PKM, PLAC8, PLBD1, PLIN2, PNP, PNRC1, POMP, PRDX2, PRDX5, PSAP, PSMA7, PSME1, QSOX1, RAB13, RAB31, RABGAP1L, RACK1, RASA4, RBP7, RETN, RFLNB, RIPOR2, RNASE1, RNASE2, RNASET2, RNF130, RPL10, RPL10A, RPL11, RPL14, RPL15, RPL21, RPL26, RPL29, RPL3, RPL30, RPL34, RPL35A, RPL37, RPL37A, RPL39, RPL4, RPL5, RPL6, RPS12, RPS13, RPS14, RPS15A, RPS2, RPS23, RPS24, RPS26, RPS27, RPS28, RPS29, RPS3A, RPS4Y1, RRP12, S100A12, S100A4, S100A8, S100A9, SAMSN1, SAP30, SARAF, SCAND1, SEC11A, SELL, SEPTIN9, SERF2, SERPINB1, SERTAD3, SH3BGRL3, SIVA1, SLA, SLC11A1, SLC16A3, SLC25A37, SLC25A5, SLC2A3, SLC7A7, SMDT1, SOCS3, SQOR, SRGN, ST13, ST14, STAB1, SULF2, TAGLN2, TCIRG1, TCN2, TGFBI, TIMP1, TMEM14C, TMEM154, TMEM167A, TMEM176A, TMEM176B, TMEM219, TNFAIP2, TNFAIP3, TNFRSF1B, TNNT1, TOMM20, TPM4, TPPP3, TRAPPC1, TRIB1, TSC22D3, TSPO, TUBB, TXN, TXNIP, TYROBP, UBALD2, UBE2J1, UPP1, VAMP5, VCAN, YBX1, YWHAG, ZDHHC1, ZFAND5, ZFP36L1, ZFP36L2, ZNF385A
Column: JEM_20211381_TableS6.xls-Sheet0-Unnamed_2
Caption: 179 down-regulated and 320 up-regulated and 113 down-regulated in classical and patrolling monocytes, respectively (**Table S6**)  shows DEGs of classical monocytes of MIS-C patients versus age-matched HCs  Click here for additional data file

Genes (363): ACSL1, ACTB, ACTG1, ADAMTS2, ADD3, AGFG1, AHNAK, AKR1B1, ALDH1A1, ALDH2, ALOX5AP, ANKRD28, ANPEP, AP1S2, ARHGDIB, ARL4A, ARMH1, ARPC4, ASAH1, ASGR2, ATP2B1, ATP6V0C, ATP6V0D1, ATP6V0E1, BCL2A1, BLOC1S1, BNIP3L, BTF3, C1orf162, C3AR1, CAMK1, CANX, CAST, CCND3, CCNI, CCNL1, CCR2, CD163, CD300E, CD36, CD37, CD4, CD44, CD48, CD52, CD53, CD63, CD68, CD74, CD82, CDC42EP3, CDKN2D, CEBPD, CES1, CFD, CFL1, CFLAR, CHCHD10, CHCHD7, CIRBP, CLEC12A, CLEC4A, CLU, CMTM3, CNBP, CNIH4, CNPY3, COTL1, COX8A, CPPED1, CPVL, CR1, CRTAP, CSF1R, CST3, CTSA, CTSB, CTSD, CTSH, CTSS, CXCL8, CYBA, CYBB, CYP1B1, DBI, DDIT4, DPEP2, DRC8, DYSF, EEF1A1, EEF1B2, EEF2, EIF1, EIF3E, EIF3H, EIF3L, EIF4EBP1, ENO1, ERAP2, EREG, ERP29, FABP5, FCGR1A, FCN1, FERMT3, FES, FGL2, FKBP5, FLOT1, FOLR3, FOSB, FPR1, FTH1, FXYD5, G6PD, GABARAP, GCA, GLUL, GNLY, GRN, GSN, GSTP1, GTF2H5, H1-10, H1-2, H2AJ, HACD4, HK3, HLA-DMA, HLA-DMB, HLA-DPA1, HLA-DPB1, HLA-DQA1, HLA-DQA2, HLA-DQB1, HLA-DRA, HLA-DRB1, HLA-DRB5, HLX, HMGB2, HP, HSD17B11, HSP90AB1, HSPA8, HSPB1, IER2, IER5, IFI30, IFITM1, IFITM2, IFNGR2, IGFBP7, IL10RA, IL1B, IL1R2, IL32, IRS2, ITGA4, ITGAM, ITGB2, ITM2B, JAK3, JAML, JDP2, JUNB, JUND, KIAA0930, KLF6, LAIR1, LDHA, LDLR, LGALS1, LGALS2, LILRA5, LMNB1, LSP1, LST1, LTA4H, LTB4R, LY6E, MAFB, MAPK14, MARCKS, MCEMP1, MEF2C, METTL9, MGST1, MNDA, MPEG1, MRPL51, MS4A4A, MSRB1, MT-ATP8, MT-ND3, MT-ND4L, MT-ND6, MT1F, MT2A, MTARC1, MXD1, MYL12A, MYL6, NAA38, NAAA, NACA, NACC2, NAIP, NAMPT, NAP1L1, NBEAL2, NDUFB3, NDUFB7, NDUFB9, NFE2, NFKBIZ, NHERF1, NINJ1, NKG7, NLRC5, NOP10, NOTCH2, NPC2, NPM1, NRROS, OAZ2, OXA1L, PADI4, PCBP2, PEA15, PER1, PFDN5, PGD, PGLS, PHC2, PID1, PIM1, PKM, PLAC8, PLBD1, PLIN2, PNP, PNRC1, POMP, PRDX2, PRDX5, PSAP, PSMA7, PSME1, QSOX1, RAB13, RAB31, RABGAP1L, RACK1, RASA4, RBP7, RETN, RFLNB, RIPOR2, RNASE1, RNASE2, RNASET2, RNF130, RPL10, RPL10A, RPL11, RPL14, RPL15, RPL21, RPL26, RPL29, RPL3, RPL30, RPL34, RPL35A, RPL37, RPL37A, RPL39, RPL4, RPL5, RPL6, RPS12, RPS13, RPS14, RPS15A, RPS2, RPS23, RPS24, RPS26, RPS27, RPS28, RPS29, RPS3A, RPS4Y1, RRP12, S100A12, S100A4, S100A8, S100A9, SAMSN1, SAP30, SARAF, SCAND1, SEC11A, SELL, SEPTIN9, SERF2, SERPINB1, SERTAD3, SH3BGRL3, SIVA1, SLA, SLC11A1, SLC16A3, SLC25A37, SLC25A5, SLC2A3, SLC7A7, SMDT1, SOCS3, SQOR, SRGN, ST13, ST14, STAB1, SULF2, TAGLN2, TCIRG1, TCN2, TGFBI, TIMP1, TMEM14C, TMEM154, TMEM167A, TMEM176A, TMEM176B, TMEM219, TNFAIP2, TNFAIP3, TNFRSF1B, TNNT1, TOMM20, TPM4, TPPP3, TRAPPC1, TRIB1, TSC22D3, TSPO, TUBB, TXN, TXNIP, TYROBP, UBALD2, UBE2J1, UPP1, VAMP5, VCAN, YBX1, YWHAG, ZDHHC1, ZFAND5, ZFP36L1, ZFP36L2, ZNF385A
Column: JEM_20211381_TableS6.xls-Sheet0-Unnamed_4

Genes (425): ABCA1, ACP2, ACP5, ACSL1, ADI1, ADIPOR1, ADM, AGTRAP, AHNAK, AKIRIN2, AP1S2, APH1B, AQP9, ARHGDIB, ARL4A, ARSA, ATG3, ATOX1, ATP2B1, ATP5MC3, ATP5MF, ATP5MJ, ATP6AP1, ATP6V0B, ATP6V0C, ATP6V0E1, B2M, BAX, BCAT1, BCL2A1, BLOC1S1, BLVRB, BSG, C12orf57, C1QA, C1QB, C1QC, C1orf162, C3AR1, C5AR1, CALM1, CALR, CCND3, CCPG1, CCT7, CD14, CD163, CD300A, CD44, CD53, CD55, CD63, CD68, CD69, CDC26, CDC50A, CDKN1A, CEACAM3, CEACAM4, CEBPA, CHMP5, CIAO2A, CIRBP, CITED2, CKB, CLEC4E, CLIC1, CNIH4, COA3, COA6, COMT, COTL1, COX17, COX5B, COX6A1, COX7B, COX8A, CPM, CREG1, CRIP1, CTSA, CTSB, CTSC, CTSL, CTSZ, CX3CR1, CXCR4, CYB5A, CYCS, CYP1B1, DBI, DDB2, DDIT4, DNASE2, DYNLL1, EEF2, EIF1, EIF1B, ELOB, ELOC, EMC6, EMC7, ERGIC1, ETS2, EXOSC5, FAM110A, FAM20A, FBP1, FCER1G, FCGR1A, FCGR2A, FCGR3A, FCGR3B, FFAR2, FKBP5, FLNA, FLVCR2, FMNL1, FOS, FOSB, FPR1, FPR2, FTH1, FTL, GABARAPL2, GAPDH, GBP1, GBP5, GCA, GIMAP7, GLA, GLRX, GLUL, GNAI2, GNS, GRINA, GRN, GSN, GSTO1, GSTP1, GYG1, GYPC, H1-4, H2AC6, H2AJ, H2AZ1, HCST, HIPK2, HLA-A, HLA-DQA1, HLA-DQA2, HLA-DRA, HLA-DRB1, HLA-F, HMGB2, HNMT, HNRNPDL, HSPA5, HSPB1, ID1, ID2, IER2, IFI27, IFI6, IFITM1, IFITM2, IFITM3, IFNGR1, IL10RA, IL1B, IL32, IRF1, ITM2B, JUN, JUNB, KCNAB2, KCNMA1, KLF3, LAIR1, LAMTOR1, LAPTM4A, LAPTM5, LDHA, LGALS3BP, LGALS9, LILRA2, LILRA5, LILRB1, LILRB2, LILRB4, LMAN2, LRRFIP1, LSP1, LTAP1, LY96, LYN, LYST, MAFB, MAP3K1, MARCKS, MARCKSL1, MARCO, MBNL1, MDM2, MEF2C, MESD, MFSD1, MGST3, MRPL41, MRPS18C, MRPS35, MS4A4A, MS4A6A, MS4A7, MSLN, MT-ATP6, MT-ATP8, MT-CO1, MT-CO2, MT-CO3, MT-ND1, MT-ND2, MT-ND3, MT-ND4, MT-ND5, MT2A, MYC, MYL12A, MYO1G, NACA, NAMPT, NAP1L1, NCF1, NCF4, NDUFA6, NDUFAB1, NDUFAF3, NDUFB11, NDUFB3, NDUFB7, NDUFB9, NDUFS5, NFKBIA, NFKBIZ, NOP10, NOSIP, NPL, NUDT16, OAS1, ORMDL2, OSCAR, P2RY13, PABPC1, PARK7, PGD, PGK1, PHPT1, PILRA, PIM1, PLBD1, PLD3, PLD4, PLIN2, PLP2, PLSCR1, PLXNB2, PNP, PNRC1, POLE4, POMP, PPDPF, PPIB, PPM1N, PPP1R11, PPP1R17, PRDX1, PRDX3, PRDX6, PRMT2IP, PSMA6, PSMA7, PSMB2, PSMB3, PSMB5, PSMB6, PSMB8, PSMB9, PSMC2, PTAFR, PTP4A2, PTPRC, RAB20, RAB5IF, RAB8A, RAC1, RASSF4, RBM3, RBP7, REC8, RGS2, RNASE2, RNASE6, RNF144B, RNF213, RPL10, RPL10A, RPL12, RPL13, RPL13A, RPL18, RPL21, RPL22, RPL23, RPL26, RPL27, RPL3, RPL34, RPL35A, RPL37, RPL38, RPL39, RPL4, RPLP2, RPS12, RPS13, RPS14, RPS18, RPS2, RPS21, RPS23, RPS24, RPS26, RPS27, RPS27A, RPS27L, RPS28, RPS29, RPS4Y1, RPS8, RSRP1, RTN3, RUNX3, S100A11, S100A6, S100A8, S100A9, SAMSN1, SCAMP2, SCIMP, SCPEP1, SDCBP, SEC61B, SELL, SEPTIN9, SERF2, SERPINA1, SERPING1, SH3BP5, SLA, SLAMF7, SLC25A11, SLC31A2, SLC7A7, SMAP2, SMCO4, SMIM26, SMPDL3A, SNAPIN, SNRNP25, SNRPG, SOCS3, SPCS1, SRGN, SRI, STOM, SUCLG1, SULF2, SUMO1, SUMO2, TAP1, TCN2, TGFBI, TIMM10, TIMP1, TLR4, TMBIM6, TMEM14C, TMEM154, TMEM167A, TMEM176A, TMEM176B, TMEM59, TMEM70, TMSB10, TNF, TNFAIP3, TNFRSF1B, TNFSF13, TNNI2, TSLIG1, TSPAN14, TUBA1A, TUBA1B, TUBA4A, TUBB, TUBB4B, TXN, TXNDC12, TYMP, UBE2D1, UBL5, UPP1, UQCR10, UQCRQ, VAMP5, VAMP8, VAPA, VDAC2, VNN1, VSIG4, VSTM1, XBP1, ZBTB16, ZFP36, ZNHIT1
Column: JEM_20211381_TableS7.xls-Sheet0-Unnamed_2
Caption: 320 up-regulated and 113 down-regulated in classical and patrolling monocytes, respectively (Table S6 and **Table S7**)  shows DEGs of patrolling monocytes of MIS-C patients versus age-matched HCs  Click here for additional data file

Genes (420): ABCA1, ACP2, ACP5, ACSL1, ADI1, ADIPOR1, ADM, AGTRAP, AHNAK, AKIRIN2, AP1S2, APH1B, AQP9, ARHGDIB, ARL4A, ARSA, ATG3, ATOX1, ATP2B1, ATP5MC3, ATP5MF, ATP5MJ, ATP6AP1, ATP6V0B, ATP6V0C, ATP6V0E1, B2M, BAX, BCAT1, BCL2A1, BLOC1S1, BLVRB, BSG, C12orf57, C1QA, C1QB, C1QC, C1orf162, C3AR1, C5AR1, CALR, CCND3, CCPG1, CCT7, CD14, CD163, CD300A, CD44, CD53, CD55, CD63, CD68, CD69, CDC26, CDC50A, CDKN1A, CEACAM3, CEACAM4, CEBPA, CHMP5, CIAO2A, CIRBP, CITED2, CKB, CLEC4E, CLIC1, CNIH4, COA3, COA6, COMT, COTL1, COX17, COX5B, COX6A1, COX7B, COX8A, CPM, CREG1, CRIP1, CTSA, CTSB, CTSC, CTSL, CTSZ, CX3CR1, CXCR4, CYB5A, CYCS, CYP1B1, DBI, DDB2, DDIT4, DNASE2, DYNLL1, EEF2, EIF1, EIF1B, ELOB, ELOC, EMC6, EMC7, ERGIC1, ETS2, EXOSC5, FAM110A, FAM20A, FBP1, FCER1G, FCGR1A, FCGR2A, FFAR2, FKBP5, FLNA, FLVCR2, FMNL1, FOS, FOSB, FPR1, FPR2, FTH1, FTL, GABARAPL2, GAPDH, GBP1, GBP5, GCA, GIMAP7, GLA, GLRX, GLUL, GNAI2, GNS, GRINA, GRN, GSN, GSTO1, GSTP1, GYG1, GYPC, H1-4, H2AC6, H2AJ, H2AZ1, HCST, HIPK2, HLA-A, HLA-DQA1, HLA-DQA2, HLA-DRA, HLA-DRB1, HLA-F, HMGB2, HNMT, HNRNPDL, HSPA5, HSPB1, ID2, IER2, IFI27, IFI6, IFITM1, IFITM2, IFITM3, IFNGR1, IL10RA, IL1B, IL32, IRF1, ITM2B, JUN, JUNB, KCNAB2, KCNMA1, KLF3, LAIR1, LAMTOR1, LAPTM4A, LAPTM5, LDHA, LGALS3BP, LGALS9, LILRA2, LILRA5, LILRB1, LILRB2, LILRB4, LMAN2, LRRFIP1, LSP1, LTAP1, LY96, LYN, LYST, MAFB, MAP3K1, MARCKS, MARCKSL1, MARCO, MBNL1, MDM2, MEF2C, MESD, MFSD1, MGST3, MRPL41, MRPS18C, MRPS35, MS4A4A, MS4A6A, MS4A7, MSLN, MT-ATP6, MT-ATP8, MT-CO1, MT-CO2, MT-CO3, MT-ND1, MT-ND2, MT-ND3, MT-ND4, MT-ND5, MT2A, MYC, MYL12A, MYO1G, NACA, NAMPT, NAP1L1, NCF1, NCF4, NDUFA6, NDUFAB1, NDUFAF3, NDUFB11, NDUFB3, NDUFB7, NDUFB9, NDUFS5, NFKBIA, NFKBIZ, NOP10, NOSIP, NPL, NUDT16, OAS1, ORMDL2, OSCAR, P2RY13, PABPC1, PARK7, PGD, PGK1, PHPT1, PILRA, PIM1, PLBD1, PLD3, PLD4, PLIN2, PLP2, PLSCR1, PLXNB2, PNP, PNRC1, POLE4, POMP, PPDPF, PPIB, PPM1N, PPP1R11, PPP1R17, PRDX1, PRDX3, PRDX6, PRMT2IP, PSMA6, PSMA7, PSMB2, PSMB3, PSMB5, PSMB6, PSMB8, PSMB9, PSMC2, PTAFR, PTP4A2, PTPRC, RAB20, RAB5IF, RAB8A, RAC1, RASSF4, RBM3, RBP7, REC8, RGS2, RNASE2, RNASE6, RNF144B, RNF213, RPL10, RPL10A, RPL12, RPL13, RPL13A, RPL18, RPL21, RPL22, RPL23, RPL26, RPL27, RPL3, RPL34, RPL35A, RPL37, RPL38, RPL39, RPL4, RPLP2, RPS12, RPS13, RPS14, RPS18, RPS2, RPS21, RPS23, RPS24, RPS26, RPS27, RPS27A, RPS27L, RPS28, RPS29, RPS4Y1, RPS8, RSRP1, RTN3, RUNX3, S100A11, S100A6, S100A8, S100A9, SAMSN1, SCAMP2, SCIMP, SCPEP1, SDCBP, SEC61B, SELL, SEPTIN9, SERF2, SERPINA1, SERPING1, SH3BP5, SLA, SLAMF7, SLC25A11, SLC31A2, SLC7A7, SMAP2, SMCO4, SMIM26, SMPDL3A, SNAPIN, SNRNP25, SNRPG, SOCS3, SPCS1, SRGN, SRI, STOM, SUCLG1, SULF2, SUMO1, SUMO2, TAP1, TCN2, TGFBI, TIMM10, TIMP1, TLR4, TMBIM6, TMEM14C, TMEM154, TMEM167A, TMEM176A, TMEM176B, TMEM59, TMEM70, TNF, TNFAIP3, TNFRSF1B, TNFSF13, TNNI2, TSLIG1, TSPAN14, TUBA1A, TUBA1B, TUBA4A, TUBB, TUBB4B, TXN, TXNDC12, TYMP, UBE2D1, UBL5, UPP1, UQCR10, UQCRQ, VAMP5, VAMP8, VAPA, VDAC2, VNN1, VSIG4, VSTM1, XBP1, ZBTB16, ZFP36, ZNHIT1
Column: JEM_20211381_TableS7.xls-Sheet0-Unnamed_4

Genes (185): ANKRD12, ANP32A, ANP32E, ANXA1, ANXA5, ARID5A, ATOX1, ATP5MC3, BHLHE40, BIRC5, BTG1, C12orf57, CACYBP, CAPG, CCDC167, CCDC50, CCR7, CCT5, CD247, CD40LG, CD52, CD74, CD82, CD8A, CD8B, CDC20, CDK2AP2, CDKN3, CEBPD, CENPM, CHCHD2, CHI3L2, CIB1, CLTA, CMTM7, CPNE7, CTLA4, CXCR3, CXCR4, CXCR6, DDOST, DDX5, DECR1, DNAJB1, DNAJC1, DPP4, DUSP2, EEF1A1, EFHD2, EIF4A2, ENO1, ERN1, FABP5, FCMR, FCRL6, FOS, FOXP1, FYB1, GALM, GAPDH, GBP5, GDE1, GINS2, GNLY, GPR183, GZMA, GZMB, GZMM, H1-5, H2AZ1, H3C2, HLA-DPA1, HLA-DPB1, HLA-DQB1, HMGB1, HMGB2, HMGB3, HMGN2, HNRNPAB, HNRNPR, HOPX, HPGD, HSPB1, ICAM2, ID2, IFITM1, IL16, IL32, IL7R, ILF2, ITGB1, JPT1, JUN, JUNB, KLF6, KLRB1, KLRC1, LAG3, LEF1, LEPROTL1, LGALS1, LMO4, LY6E, MBNL1, MBP, MLEC, MPST, MRPL28, NCR3, NPDC1, NUCB2, OSTC, P4HB, PASK, PIK3IP1, PITPNC1, PLEK, PLP2, PNRC1, POMP, PPDPF, PPIB, PRDX1, PRDX2, PRDX3, PRF1, PSMA3, PSMA4, PSMB10, PSMB2, PSMB3, PSMB6, PSMB8, PSMB9, PSME2, PYCARD, RAB37, RAN, RCAN3, REC8, REEP5, RHOH, RPA3, RPL14, RPL21, RPL30, RPL32, RPL34, RPL39, RPL9, RPS25, RPS27, RPS4Y1, RTKN2, S100A11, S100A4, SARAF, SEC61B, SERPINB1, SH3BGRL3, SH3YL1, SIT1, SLC25A5, SPOCK2, SSR3, SYPL1, TCF7, TIGIT, TIMM10, TIMP1, TNFRSF25, TNFSF10, TPI1, TSC22D3, TTC3, TTC38, TUBA1B, TXN, TXNDC17, TXNIP, TYMS, UQCRQ, VSIR, XBP1, ZBTB16
Column: JEM_20211381_TableS5.xlsx-210614_TRBV11_2_vsTRBV11_2-_clu-ID
Caption: within clusters 14 and 15. This resulted in 122 up-regulated and 73 down-regulated DEGs (**Table S5**)  shows DEGs of TRBV11-2+ versus TRBV11-2− of cells that are activated and proliferative of MIS-C patients  Click here for additional data file

Genes (1549): A1BG, AATF, ABHD17A, ABI3, ABLIM1, ABRACL, ACAA2, ACAT1, ACAT2, ACIN1, ACOT7, ACP1, ACP5, ACTB, ACTG1, ACTN1, ACTN4, ACTR1A, ACTR2, ACTR3, ADA, ADGRG1, ADH5, ADRM1, ADTRP, AGTRAP, AHNAK, AIP, AKAP13, AKIP1, AKIRIN2, AKR1B1, ALDOA, ALKBH7, ANAPC11, ANAPC15, ANKRD12, ANKRD39, ANP32A, ANP32B, ANP32E, ANXA1, ANXA2, ANXA4, ANXA5, ANXA6, AP1S1, AP2M1, AP2S1, APBB1IP, APMAP, APOBEC3C, APOBEC3G, APOBEC3H, ARAP2, ARF1, ARF4, ARF5, ARF6, ARHGAP18, ARHGAP25, ARHGAP30, ARHGDIA, ARHGDIB, ARHGEF6, ARID5A, ARL4C, ARL6IP1, ARL6IP4, ARMH1, ARPC1B, ARPC2, ARPC3, ARPC5, ARPC5L, ARRB2, ASCL2, ASF1B, ASL, ASPM, ATAD2, ATG2A, ATG3, ATM, ATOX1, ATP1B3, ATP2A3, ATP2B4, ATP5F1A, ATP5F1B, ATP5F1C, ATP5F1D, ATP5F1E, ATP5IF1, ATP5MC2, ATP5MC3, ATP5MF, ATP5MG, ATP5MJ, ATP5MK, ATP5PB, ATP5PF, ATP6V0B, ATP6V0D1, ATP6V1D, ATP6V1F, ATRX, ATXN1, AURKAIP1, AURKB, BACC1, BACH2, BAK1, BAX, BAZ1B, BBLN, BCL11B, BCL2, BCL2L11, BCL2L12, BEX2, BEX3, BEX4, BHLHE40, BIN1, BIN2, BIRC3, BIRC5, BLMH, BLOC1S1, BRCA1, BRD2, BRD7, BRK1, BSG, BST2, BTG1, BTG2, BUB3, BUD31, BZW1, C12orf57, C12orf75, C14orf119, C1D, C1orf162, CACYBP, CALM1, CALM3, CALR, CANX, CAP1, CAPN1, CAPN2, CAPNS1, CAPRIN1, CAPZA1, CAPZB, CARD16, CARHSP1, CASP1, CASP4, CAST, CBLB, CBX3, CBX5, CCDC107, CCDC12, CCDC124, CCDC167, CCDC28B, CCDC34, CCDC50, CCL3, CCL4, CCL5, CCNA2, CCNB1, CCNB2, CCNDBP1, CCNI, CCR5, CCR7, CCT2, CCT5, CCT6A, CD164, CD2, CD226, CD247, CD27, CD28, CD2BP2, CD300A, CD320, CD38, CD3D, CD47, CD48, CD52, CD53, CD58, CD63, CD69, CD7, CD70, CD74, CD82, CD8A, CD8B, CD99, CDC123, CDC20, CDC25B, CDC42, CDC42SE1, CDC45, CDC5L, CDCA7, CDCA8, CDK1, CDK2AP2, CDKN2A, CDKN3, CDT1, CEBPD, CENPE, CENPF, CENPK, CENPM, CENPN, CENPU, CENPW, CENPX, CEP57, CEP78, CFL1, CFLAR, CHAF1A, CHCHD1, CHCHD2, CHCHD5, CHD4, CHEK1, CHMP1A, CHMP2A, CHMP4B, CHST12, CIAO2A, CIAO2B, CIRBP, CISD1, CISD2, CISD3, CISH, CKLF, CKS1B, CKS2, CLDND1, CLEC2B, CLIC1, CLIC3, CLINT1, CLSPN, CLTA, CLTB, CLTC, CMC2, CMTM6, CNBP, CNN2, CNPPD1, COA3, COA6, COMMD4, COMMD6, COMMD8, COMT, COPB2, COPE, COPS3, COPS5, COPS9, COPZ1, CORO1A, COTL1, COX5A, COX5B, COX6A1, COX6B1, COX6C, COX7A2, COX7B, COX8A, COXFA4, CPNE7, CPPED1, CPSF6, CRELD2, CREM, CRIP1, CSK, CSRP1, CST7, CSTB, CTLA4, CTNNBIP1, CTSC, CTSS, CTSW, CX3CR1, CXCR3, CXCR4, CXCR6, CYB5B, CYBA, CYC1, CYCS, CYRIB, CYTIP, DAZAP1, DBI, DBNL, DCAF7, DCP2, DCPS, DCTN2, DCTN3, DCTPP1, DCUN1D5, DDA1, DDAH2, DDOST, DDX39A, DDX46, DDX5, DECR1, DEF6, DEK, DENND2D, DERL1, DGKA, DHFR, DIAPH1, DLGAP5, DNAJA1, DNAJB11, DNAJC1, DNAJC15, DNAJC3, DNAJC7, DNAJC8, DNAJC9, DNM2, DNMT1, DOK2, DPM2, DPP3, DPP4, DRAP1, DSTN, DTYMK, DUSP2, DUSP23, DUT, DYNC1H1, DYNC2I2, DYNLL1, EBP, EEF1A1, EEF1B2, EEF1D, EEF2, EFHD2, EHD1, EID1, EIF2B2, EIF2S2, EIF3A, EIF3E, EIF3I, EIF3L, EIF4A2, EIF4A3, EIF4B, EIF4E2, EIF4EBP1, EIF4G2, EIF4H, EIF5A, EIF6, EIPR1, ELOB, ELOC, ELOVL1, ELOVL5, ELP6, EMB, EMC3, EMC6, EMC7, EMC9, EMP3, ENO1, ENSA, ENY2, EPHX2, ERH, ERI1, ERN1, ERP44, ETFA, EWSR1, EZH2, EZR, F2R, FABP5, FAM107B, FAM120A, FAM32A, FAM50A, FANCI, FAU, FBL, FBXO32, FBXO5, FBXO6, FBXO7, FBXW5, FCGR3A, FCGRT, FCMR, FDFT1, FDPS, FDX1, FEN1, FERMT3, FGFBP2, FGR, FHIT, FIBP, FKBP11, FKBP1A, FKBP3, FKBP8, FLNA, FLT3LG, FMNL1, FOS, FOXP1, FRG1, FTL, FUT8, FXYD5, FYN, G6PD, GAB3, GALK1, GALM, GAPDH, GATA3, GBP1, GBP2, GBP4, GBP5, GDE1, GDI2, GEMIN7, GET3, GFUS, GGCT, GGH, GHITM, GIMAP4, GINS2, GK5, GLIPR1, GLIPR2, GLRX, GLRX3, GLRX5, GMFG, GMNN, GMPS, GNAI2, GNAI3, GNAS, GNB2, GNG2, GNG5, GNLY, GOLGB1, GOLIM4, GPAA1, GPI, GPKOW, GPR65, GPS1, GRHPR, GRINA, GSDMD, GSS, GSTO1, GSTP1, GTF2A2, GTF3C1, GTF3C6, GTSE1, GUK1, GUSB, GYG1, GZMA, GZMB, GZMH, GZMK, H1-10, H1-2, H1-3, H1-4, H1-5, H2AC11, H2AC12, H2AC16, H2AC20, H2AJ, H2AX, H2AZ1, H2AZ2, H2BC12, H3-3A, H3C2, H3C3, H4C3, HACD4, HADHA, HAUS1, HAVCR2, HCFC1R1, HCLS1, HCST, HDAC1, HDGF, HDLBP, HELLS, HELZ, HERPUD1, HIGD2A, HIKESHI, HINT2, HLA-A, HLA-B, HLA-C, HLA-DMA, HLA-DPA1, HLA-DPB1, HLA-DRA, HLA-DRB1, HLA-DRB5, HM13, HMGA1, HMGB1, HMGB2, HMGB3, HMGN1, HMGN2, HMMR, HNRNPA2B1, HNRNPA3, HNRNPAB, HNRNPC, HNRNPD, HNRNPF, HNRNPK, HNRNPL, HNRNPLL, HNRNPM, HNRNPR, HNRNPU, HNRNPUL1, HOPX, HPGD, HPRT1, HPS1, HSBP1, HSD17B10, HSH2D, HSP90AA1, HSP90AB1, HSP90B1, HSPA4, HSPA5, HSPB1, HSPD1, HTATSF1, ICAM2, ID2, IDH2, IDH3G, IFI16, IFI27L2, IFI35, IFI6, IFITM2, IFNGR2, IFT25, IK, IKBKG, IKZF3, IL12RB1, IL2RB, IL2RG, IL32, IL6ST, IL7R, ILF2, ILK, IMPDH2, INPP4B, INPP5D, INSIG1, IQGAP1, IQGAP2, IRF1, ISG15, ISG20, ITGA6, ITGAE, ITGAL, ITGB1, ITGB1BP1, ITGB2, ITK, ITM2B, ITPA, JAK1, JAK3, JOSD2, JPT1, JTB, JUN, JUNB, KCNAB2, KDELR1, KDELR2, KEAP1, KGD4, KHDRBS1, KIF20B, KIF22, KIFC1, KLF2, KLF3, KLHDC4, KLRB1, KLRC1, KLRD1, KLRG1, KPNA2, KPNB1, KRTCAP2, KXD1, LAG3, LAIR1, LAIR2, LAMTOR1, LAMTOR2, LAMTOR5, LAP3, LASP1, LAT, LBR, LCK, LCP1, LDHA, LDLRAP1, LEF1, LEPROTL1, LGALS1, LGALS3, LIMD2, LIME1, LIMS1, LITAF, LMAN1, LMAN2, LMNB1, LMO4, LPGAT1, LPXN, LRRC59, LRRFIP1, LSM1, LSM2, LSM3, LSM4, LSM5, LSM7, LSM8, LSP1, LTAP1, LTB, LY6E, LY9, LYAR, LYPLA1, LYST, M6PR, MACF1, MACROH2A1, MAD2L1, MAD2L2, MAGOH, MAL, MAML2, MAP1LC3B, MAP2K3, MAP3K8, MAP4K1, MARCKSL1, MATK, MCM2, MCM3, MCM4, MCM5, MCM6, MCM7, MCRIP1, MCTS1, MCUR1, MDH1, MDH2, MESD, MGAT4A, MIEN1, MIS18BP1, MKI67, MLEC, MLLT3, MMADHC, MOB1A, MPC2, MPDU1, MPG, MPHOSPH8, MPLKIP, MPST, MRPL10, MRPL11, MRPL13, MRPL16, MRPL22, MRPL27, MRPL28, MRPL36, MRPL37, MRPL41, MRPL47, MRPL51, MRPL52, MRPL54, MRPL58, MRPL9, MRPS11, MRPS12, MRPS14, MRPS15, MRPS16, MRPS18A, MRPS18C, MRPS34, MRPS9, MSN, MT-ATP6, MT-ATP8, MT-CO1, MT-CO2, MT-CO3, MT-ND3, MT-ND4, MT-ND6, MT1E, MT1F, MT1X, MT2A, MTA2, MTCH2, MTDH, MTHFD2, MTPN, MTX1, MYC, MYDGF, MYH9, MYL12B, MYL6, MYL6B, MYO1F, MYO1G, MZT2A, MZT2B, N4BP2L2, NAA38, NAA50, NABP2, NACA, NAP1L1, NAPA, NAPRT, NASP, NCAPD2, NCAPD3, NCAPH, NCF1, NCF4, NCKAP1L, NCOA4, NCOR2, NCR3, NDC80, NDFIP1, NDUFA1, NDUFA12, NDUFA2, NDUFA6, NDUFA8, NDUFAB1, NDUFB10, NDUFB11, NDUFB2, NDUFB3, NDUFB4, NDUFB5, NDUFB6, NDUFB7, NDUFB9, NDUFC1, NDUFS2, NDUFS3, NDUFS5, NDUFS6, NDUFS7, NDUFS8, NDUFV2, NEDD8, NELFCD, NELL2, NFATC2, NFATC3, NFKBIB, NFKBIZ, NHERF1, NIBAN1, NICOL1, NKG7, NME4, NMI, NONO, NOP10, NOP53, NPDC1, NSA2, NT5C, NUCB1, NUCB2, NUCKS1, NUCLEOLIN, NUDT1, NUDT21, NUDT22, NUDT5, NUP37, NUSAP1, NUTF2, OAS1, OASL, OAZ1, ODC1, OLA1, OPTN, ORMDL2, OSTC, OSTF1, OTUB1, OVCA2, OXNAD1, P2RY8, P4HB, PABPC1, PABPN1, PAFAH1B1, PARK7, PARP1, PARP8, PASK, PAXX, PBDC1, PCBD1, PCED1B, PCMT1, PCNA, PDAP1, PDCD1, PDCD10, PDCD5, PDE4B, PDHB, PDIA3, PDIA6, PDK1, PDLIM2, PDZD11, PEBP1, PEX2, PFDN4, PFDN5, PFKP, PFN1, PGAM1, PGLS, PHB1, PHB2, PHF1, PHF19, PHF5A, PHPT1, PIGT, PIH1D1, PIK3IP1, PIM1, PIM2, PIN1, PIP4K2A, PKM, PKMYT1, PLAAT4, PLEK, PLEKHA1, PLEKHB1, PLEKHJ1, PLGRKT, PLIN2, PLK1, PLP2, PLSCR1, PMAIP1, PMVK, PNISR, PNKD, PNP, PNRC1, POLD4, POLR1H, POLR2E, POLR2F, POLR2G, POLR2L, POLR3GL, POLR3K, POMP, POP4, POP7, PPDPF, PPIA, PPIB, PPIF, PPIH, PPM1G, PPM1M, PPP1CA, PPP1R12A, PPP1R18, PPP1R7, PPP2R1A, PPP2R3C, PPP2R5C, PPP4C, PPP5C, PPP6R1, PRDX1, PRDX2, PRDX3, PRDX5, PRELID1, PREX1, PRF1, PRKCB, PRKDC, PRMT2, PRPF38A, PRPF40A, PRR13, PSMA3, PSMA4, PSMA5, PSMA6, PSMA7, PSMB1, PSMB10, PSMB2, PSMB3, PSMB4, PSMB6, PSMB7, PSMB8, PSMB9, PSMC1, PSMC2, PSMC3, PSMC4, PSMC5, PSMC6, PSMD1, PSMD11, PSMD13, PSMD14, PSMD2, PSMD3, PSMD4, PSMD6, PSMD7, PSMD8, PSME1, PSME2, PSME3IP1, PSMG1, PSMG2, PSTPIP1, PTMS, PTP4A2, PTPN18, PTPN6, PTPN7, PTPRC, PTPRCAP, PTPRJ, PTRHD1, PTTG1, PWP1, PXN, PYCARD, PYHIN1, PYM1, RAB11A, RAB11B, RAB18, RAB1B, RAB27A, RAB29, RAB5IF, RAB8A, RAB8B, RABGAP1L, RABIF, RABL6, RAC1, RAC2, RACK1, RAD21, RAD23B, RALBP1, RALY, RAN, RANBP1, RAP1B, RBBP4, RBBP7, RBBP8, RBCK1, RBM3, RBM42, RBM8A, RBX1, RCAN3, RCSD1, REC8, RECQL, REEP5, RER1, RFC1, RFC2, RFC4, RFXANK, RGCC, RGS1, RGS19, RHOA, RHOF, RHOG, RHOH, RIOK3, RIPOR2, RMDN1, RNASEH2A, RNASEH2B, RNASEH2C, RNASET2, RNF126, RNF167, RNF181, RNF213, RNF7, ROCK1, ROMO1, RORA, RPA2, RPA3, RPL10, RPL10A, RPL11, RPL12, RPL13, RPL13A, RPL14, RPL15, RPL17, RPL18, RPL18A, RPL19, RPL21, RPL22, RPL22L1, RPL23, RPL23A, RPL24, RPL26, RPL26L1, RPL27, RPL27A, RPL28, RPL29, RPL3, RPL30, RPL31, RPL32, RPL34, RPL35, RPL35A, RPL36, RPL36A, RPL37, RPL37A, RPL38, RPL39, RPL4, RPL41, RPL5, RPL6, RPL7, RPL7A, RPL8, RPL9, RPLP1, RPLP2, RPN1, RPN2, RPS11, RPS12, RPS13, RPS14, RPS15, RPS15A, RPS16, RPS18, RPS19, RPS19BP1, RPS2, RPS20, RPS21, RPS23, RPS24, RPS25, RPS26, RPS27, RPS27A, RPS27L, RPS28, RPS29, RPS3, RPS3A, RPS4X, RPS4Y1, RPS5, RPS6, RPS7, RPS8, RPS9, RPSA, RRAS2, RRBP1, RRM1, RRM2, RSBN1, RSL1D1, RTCA, RTF2, RTKN2, RTRAF, RUNX2, RUNX3, RUVBL1, RUVBL2, S100A10, S100A11, S100A4, S100A6, S100B, S1PR4, SAE1, SAMD3, SAMM50, SAR1A, SARAF, SASH3, SAT1, SBDS, SCAMP2, SCAND1, SCNM1, SCP2, SDF2L1, SDHB, SDHC, SEC11A, SEC11C, SEC13, SEC61B, SEC61G, SEC62, SELENOM, SELENOS, SELENOT, SELL, SEM1, SEPHS2, SEPTIN1, SEPTIN11, SEPTIN7, SERBP1, SERF2, SERINC5, SERPINB1, SET, SF1, SF3B1, SF3B2, SF3B4, SF3B5, SF3B6, SFPQ, SH2D1A, SH2D2A, SH3BGRL3, SH3GLB1, SH3KBP1, SH3YL1, SHKBP1, SHMT2, SIRPG, SIRT2, SIT1, SIVA1, SKA2, SLAMF1, SLAMF7, SLBP, SLC16A3, SLC25A11, SLC25A20, SLC25A3, SLC25A4, SLC25A5, SLC35B1, SLFN5, SLIRP, SLTM, SLX9, SMAD3, SMARCB1, SMC1A, SMC2, SMC3, SMC4, SMC6, SMIM12, SMS, SNAP29, SNF8, SNRNP25, SNRNP40, SNRPA, SNRPB, SNRPB2, SNRPC, SNRPD1, SNRPD3, SNRPE, SNRPF, SNRPG, SNU13, SNW1, SNX10, SNX5, SNX6, SOCS1, SOCS3, SP100, SP140, SP140L, SPCS2, SPCS3, SPINT2, SPN, SPOCK2, SPON2, SPPL2A, SPTAN1, SPTBN1, SRA1, SRGN, SRI, SRP14, SRP19, SRP72, SRP9, SRPK2, SRSF10, SRSF2, SRSF3, SRSF4, SRSF5, SRSF7, SRSF9, SS18L2, SSBP1, SSBP3, SSBP4, SSNA1, SSR3, SSR4, SSRP1, ST13, STK10, STK17A, STK17B, STMN1, STMN3, STMP1, STOM, STOML2, SUB1, SUCLG1, SUMO1, SUMO2, SUPT16H, SUPT4H1, SURF4, SUSD3, SYNE2, SYNJ2, SYPL1, SYTL2, SZRD1, TADA3, TAF10, TAF12, TAF15, TAGLN2, TALDO1, TAOK3, TAP1, TBC1D10C, TBCB, TBX21, TCEA1, TCEA3, TCF7, TCP1, TENT5C, TERF1, TERF2IP, TESC, TEX264, TFPT, TGFB1, TGFBR3, THEM4, TIMCC, TIMD4, TIMM10, TIMM17A, TIMM17B, TIMM23, TIMM8B, TIMP1, TIPARP, TIPRL, TK1, TLN1, TM9SF2, TMA7, TMBIM6, TMCO1, TMED3, TMED9, TMEM106C, TMEM123, TMEM160, TMEM167A, TMEM179B, TMEM183A, TMEM208, TMEM243, TMEM258, TMEM50A, TMIGD2, TMOD3, TMPO, TMSB10, TMSB4X, TMUB1, TMX4, TNFAIP3, TNFRSF1B, TNFSF10, TNRC6B, TOMM20, TOMM5, TOMM7, TOP1, TOP2A, TOPBP1, TOR2A, TOR3A, TPGS1, TPGS2, TPI1, TPM3, TPM4, TPR, TPST2, TPT1, TPX2, TRABD, TRABD2A, TRAPPC1, TRAPPC2L, TROAP, TRPV2, TSC22D3, TSEN15, TSG101, TSPAN14, TSPAN5, TSPO, TTC3, TUBA1B, TUBA1C, TUBB, TUBB4B, TUFM, TWF2, TXN, TXN2, TXNDC17, TXNDC9, TXNIP, TXNL1, TXNL4A, TYMP, TYMS, UBA1, UBA52, UBB, UBC, UBE2A, UBE2C, UBE2I, UBE2L3, UBE2L6, UBE2N, UBE2S, UBE2T, UBE2V2, UBL5, UBN1, UBXN4, UCP2, UFC1, UFD1, UHRF1, UQCC2, UQCR10, UQCRB, UQCRC1, UQCRC2, UQCRFS1, UQCRQ, URM1, UROD, USB1, USP1, UTP11, UXT, VAMP5, VAMP8, VASP, VCF1, VCP, VDAC1, VDAC3, VIM, VMA21, VPS25, VPS29, VRK1, VSIR, WARS1, WAS, WASHC3, WDR1, WDR18, WDR45, WDR83OS, WIPF1, XRCC5, XRCC6, YARS1, YBX1, YIPF3, YWHAB, YWHAE, YWHAH, YWHAQ, YWHAZ, ZAP70, ZBP1, ZBTB16, ZBTB20, ZC3H15, ZCCHC17, ZCRB1, ZDHHC12, ZDHHC24, ZNF207, ZNF32, ZNHIT1, ZNRD2, ZWINT, ZYX
Column: JEM_20211381_TableS4.xlsx-Sheet1-ID
Caption: versus TRBV11-2− in MIS-C patients and found 1,333 up-regulated genes and 245 down-regulated genes (**Table S4**)  shows DEGs of TRBV11-2+ versus TRBV11-2− cells of MIS-C patients  Click here for additional data file

Paper: PMC8685281
